Paper: PMC4647283
Gene lists read by software from the paper's tables and supplementary files (Rummagene). Names were converted to human gene symbols, whatever the organism studied; row order is not kept.

Column: 12885_2015_Article_1790.nxml--Genes
Caption: real-time PCR was performed with Taqman probes for a subset of genes (see Table **7**)  RT-PCR verification of microarray gene expression and identifcation of XPO1 cargoes containing a TSP 5’ regulatory element(s)Parental Fold Induction RT-PCRSLC16A6SLC16A9BIRC3SLC43A2GNG2ACER2BTG2RRAGDNPY1RSLC44A2PLCD4FASARRDC3NGFRTp53INPPCLOHSPA4LSTK32ARNF150
Genes (18): ACER2 ARRDC3 BIRC3 BTG2 FAS GNG2 HSPA4L NGFR NPY1R PCLO PLCD4 RNF150 RRAGD SLC16A6 SLC16A9 SLC43A2 SLC44A2 STK32A
